Paper: PMC6315542
Gene lists read by software from the paper's tables and supplementary files (Rummagene). Names were converted to human gene symbols, whatever the organism studied; row order is not kept.

Column: genes-09-00607.nxml--Yeast_Genes
Caption: the notion that chemical modifications have a major impact on small RNA function (see **Table 2**)  tRNA modifications associated with human disease. Table depicts the connection between particular tRNA modifications, their knock-out models in yeast and the resulting mutant phenotypes and published associations between human orthologous genes and human disease syndromes. The last column states when a direct link to tsRNA activity has been made in humansFTSJ1hTRM1NSUN2WDR4ADAT3IKBKAPELP3ELP4TRMT12TRMT2AHRG9MTD2/TRM10ATRMT10ChABH8 (hALKBH8)HTRM9LDNMT2CDKAL1TRMUNSUN3
Genes (10): ADAT3, ALKBH8, ELP1, ELP3, ELP4, NSUN2, TRMT1, TRMT10A, TYW2, WDR4
